Paper: PMC6447845
Gene lists read by software from the paper's tables and supplementary files (Rummagene). Names were converted to human gene symbols, whatever the organism studied; row order is not kept.

Column: CAS-110-1364-s005.xlsx-Table_S3-Table_S3_RTD-PCR_Cp_value_of_the_selected_364_genes_and_17_house-keeping_genes_in_28_PDAC_patients_and_27_non-cancer_subjects
Caption: carried out RTD‐PCR of these 364 genes and 17 housekeeping genes including GAPDH (Table **S3**)  Click here for additional data file
Genes (373): GUSB HTATIP2 RAB31 GLYATL1 NAMPT GAL3ST1 MARCHF10 SGMS1 PIP4P2 TRIQK TLE2 FNDC11 SPRED1 ARHGAP24 GAPDH RAB18 DOCK11 ARID4A RRM2B FAM120A FGF2 PTPN12 TRAPPC3L SPA17 CYRIB ATXN3 SPOPL E2F3 DDX60L CPEB4 BAZ2B FHIP2A IKBIP RPLP1 RIF1 CCPG1 TMEM154 GPR65 PGK1 WASHC4 MBTD1 BCLAF3 ZEB2 LRRN1 FPGT OBSCN C4orf33 C2orf81 B3GNT5 NFE2L2 ENTPD1 PPP2R5A PPP1R13L CELF2 RRAGD PGM2 ZC4H2 SAT1 ABCA1 UBE2W FAM124B DCPH1 RABL3 MTMR6 NONO ZNF343 NBN APBB1 ZNF512B SPAG9 GAL3ST4 SALL4 ATP6V1C1 CHMP5 PPP1R12A RBM14 SLC22A15 SLC44A1 SMAD1 EGF C9orf72 ACSL4 SP3 HYCC2 USP32 BNIP2 FBXL5 C12orf42 SLC6A12 BAZ1A NACA UGT2B7 IFRD1 DLD LNPK STXBP3 CDC50A AGTPBP1 LHPP BLTP1 SCCPDH ZNF764 FAM8A1 AARSD1 FAM76B ATP7A PTAR1 LYST SDHA GCA CHIT1 PFKFB2 ST8SIA5 SRPK1 ARL8B HIP1R CTBS APOOL LPAR6 PRDM5 LPGAT1 MFGE8 ZNF613 LBR GPCPD1 MCMBP DUSP6 QKI PCMT1 LDHA SNX10 USP6 LRRK2 RBMS1 CLIP1 PPP2R3C RAB14 HK3 PRPF40A MMADHC TRAPPC8 CCP110 MIS18BP1 BKGD HACL2 PTBP3 TIGAR TENT2 SMCHD1 RB1CC1 SNX6 RESF1 GALNT1 MNDA GAB1 LPCAT2 BMX MBTPS2 WSB1 MAP2K6 CD58 FGL2 SHCBP1 E2F7 ZNF684 ETS1 SDCBP DCTN4 OSBPL8 VEGFB RAB5A RIT1 HSP90AB1 CLEC4D ICA1 KLHL25 MXD3 TRIM23 SCRG1 CCDC126 BCL6 AZI2 CASP3 H1-6 CD36 SERPINA3 PGBDF CATSPER2 REEP5 SPDYE3 PGGT1B PPIH BRCA1 AIM2 NCOA5 B2M MAP3K5 DPYD SAG SLC4A10 CD3E PTPRC LOC389831 SKIL ARK2N VCPIP1 VPS29 SOCS4 RAB8B HPRT1 ENKUR CALCR GALNT3 RNF217 SULT1B1 RCBTB2 RICTOR FAS SOX8 SEMA3C ECHDC3 NMI ABHD13 PJA2 DACH1 JAK2 TMEM125 ARID4B PPP4R2 FRY CAPZA1 CCNYL1 PMAIP1 ATG3 SNX13 NDC80 SPAG8 BACH1 AKR1B1 EVI2B ACTR3 SVIP YPEL5 UBE4A TXN TBP RP2 QTMAN CD46 CASP1 FAR1 ST3GAL6 NABP1 VAPA FKBP9 STBD1 NDUFB3 CEP97 UBXN2B DRAM1 TMEM167A TRIM6 ARFIP1 PAIP2B TMEM170B ABHD3 NOG SLC40A1 COL17A1 SAMD8 CENPN ACAA1 CLEC5A SLK FCHO2 C1D TBC1D8B TUT7 OSTM1 RAB10 ARL5B HEATR5A HORMAD1 HOXA4 TET2 CFHR3 SCRN3 KLHL8 RAP2C TAX1BP1 SYCP2 ITPRID2 IFNGR1 KLHL2 GALNT4 ACOT9 SRPK2 TBK1 JAM2 RNASEL PLA2G4A IFNG BCL2A1 NUP50 PTEN ATP11B CLEC2B TWF1 EXOC6 ZDHHC17 USP15 GALNT7 DNAAF4 MIA2 STK17B UBASH3B SCYL2 PRUNE2 ABI1 HMGB2 TMEM200A BEGAIN CALM2 ACVR2B EXOC8 MARCHF9 HIPK3 FKBP1A LYPLAL1 IMPDH2 HGF SH3BGRL KIF5B FAM241A HACD4 ZFYVE16 GXYLT1 SRGN SPMIP6 ACTB AP3S1 CYB5R4 IL6 TASL N4BP2L2 ACSL3 NETO2 BMPR1A CNEP1R1 TDP2 GABRA3 FNDC3B KCNE3 MIER1 RNF13 DENND1B GBA1 SLFN12 GASK1B GPR27 ENTPD7 ZMPSTE24 YIPF4 ZFAND6 ARL6IP6 RPLP0 SRBD1 TFRC USP25 PPIA TMEM169 CYBA SNX16
